Gene lists read by software from the paper's tables and supplementary files (Rummagene). Names were converted to human gene symbols, whatever the organism studied; row order is not kept.

Genes (13): SOX2, NANOG, POU5F1, BGLAP, ALPL, RUNX2, GAPDH, ACAN, SPP1, TEK, SOX9, ADIPOQ, SP7
Column: JSP2-4-e1131.nxml--Gene
Caption: RNA isolation was performed as previously described. 27 DNase (DNase **1**)  Overview of all genes used for RT‐Q‐PCR in this studyReference genes18SGAPDHPluripotent‐related genesNANOGOCT4SOX2TEKAdipogenic lineage‐related genesPPARγCEPBαADIPOQChondrogenic lineage‐related genesSOX9TGF‐β1COL2COL10ACANOsteogenic lineage‐related genesALPLRUNX2OCNOPNCOL1SP7

Paper: PMC7984018
